Paper: PMC3822612
Gene lists read by software from the paper's tables and supplementary files (Rummagene). Names were converted to human gene symbols, whatever the organism studied; row order is not kept.

Column: v1.xml-Table_2-Gene_symbol
Genes (13): H2BC3, H2AX, EIF3F, AP1G2, CEL, EIF3C, H2AC19, H2BC12L, SUCLG2, H2AJ, H2AZ2, GFPT2, MIF
